Gene lists read by software from the paper's tables and supplementary files (Rummagene). Names were converted to human gene symbols, whatever the organism studied; row order is not kept.

Genes (21): ALG13, CACNA1A, CDKL5, DNM1, GABRA1, GABRB1, GABRB3, GNAO1, GRIN2B, GRIN2D, HCN1, KCNB1, KCNQ2, KCNT1, PCDH19, SCN1A, SCN2A, SCN8A, SLC35A2, SPTAN1, STXBP1
Column: pgen.1007104.s002.xlsx-S1_Table-Gene
Caption: were confirmed to be de novo in our previous DNM analyses (Table 1 and **S2 Table**)  Qualifying variants (n = 73) in the 25 known EE genes identified in the 64 cases with trio WES data.(XLSX)  Click here for additional data file

Paper: PMC5724893
